Gene lists read by software from the paper's tables and supplementary files (Rummagene). Names were converted to human gene symbols, whatever the organism studied; row order is not kept.

Genes (5): ACTL8 SIRPG HIF3A FBN3 P2RY13
Column: 41598_2025_6672_MOESM1_ESM.pdf-29-TH_CA

Genes (568): PPM1F FAS HYOU1 TPT1 MMP9 DNM1L GSTP1 TOPORS IL19 DPF2 HIP1 TM2D1 TICAM2 TNFSF12 UMOD ANXA6 HNRNPK MSH6 LRRK2 RIPK3 NOL3 BCL2L11 ENO1 PTPMT1 DAP LGALS12 STRADB NBN HYAL2 HIF1A TRAF1 BCL10 ITGAM IFNB1 USP47 HIPK2 CD70 BAD SORT1 POU4F2 AGTR2 NMT1 INCA1 ATM THBS1 HTT MYBBP1A GATA1 P2RX4 IL2 TICAM1 MPV17L NHERF1 IL4 DAB2IP TNFSF10 ACVR1 SHH SYVN1 GZMB CSF2 ACAA2 CIDEB DAXX TNFRSF1A E2F2 SNAI2 DYRK2 CUL1 PARP2 FIGNL1 TRIB3 SCN2A GPER1 IL33 GCLM OPA1 PPP1R13B NKX3-1 PRELID1 HSPA1A BAG3 PDIA3 TRAF2 FAIM2 KITLG STK11 NDUFS3 GATA4 DDIAS HMGB2 QARS1 FYN SKIL INHBB GNAI3 PHIP RBCK1 NOC2L SFN ERN2 PAWR DIDO1 UBE4B FGB CFLAR HMOX1 CD24 DAPK1 AVP NGFR SELENOK APPL1 CHEK2 NR4A2 SERPINE1 SLC25A5 BNIP3 SELENOS TFDP2 BMF TNFRSF1B SEPTIN4 TNFRSF10A STK25 P4HB ABL1 STYXL1 PSME3 AIFM1 TNFRSF10C CREB3 MDM2 BCL2L14 DDX47 FAIM SGPP1 BCLAF1 LTBR GRINA GSDME SNW1 CUL5 RNF41 ICAM1 IFI27L2 RNF183 GSK3B TNFRSF12A POU4F1 IL1A ELL3 MFF PIDD1 TMBIM6 CASP9 SHISA5 TGFB1 SST RPS6KB1 KRT8 DBH ASAH2 UBQLN1 PPP2R1B YWHAE STK24 YWHAH DDIT3 AEN INHBA ADORA1 CD14 FZD9 ZDHHC3 MLLT11 IL20RA GHITM CDKN2D TMC8 RB1 RNF186 RHOT2 YWHAZ ZNF622 BMP5 E2F1 RIPK1 TPD52L1 ATP5IF1 FHIT HIC1 CASP8AP2 BCL2L12 BCL2 CREB3L1 BBC3 CAAP1 ACKR3 PEA15 HIPK1 CDIP1 PRKCD AKT1 ZNF205 NFATC4 CASP1 SRC SIAH1 DELE1 UNC5B TRAF7 FAM162A CSNK2A2 PMAIP1 PTPRC YBX3 BMPR1B APAF1 MSX1 MAEL CTH CDKN1A CRH KDM1A PPIF CD3E CXCL12 EDA2R CX3CR1 TMEM14A HIP1R WWOX NCK1 TP63 VDAC2 DDX3X RNF34 PSMD10 PDCD5 MAPK9 TP73 MAPK7 YWHAG NUPR1 ARL6IP5 S100A8 PF4 RPS7 TNF FADD IKBKE ARRB2 BIRC6 NOS3 ZSWIM2 ATF4 FAF1 TMEM117 SFPQ DEPTOR PSEN1 ING2 TMEM161A PLAGL2 WDR35 HRK PHLDA3 BIK LGALS3 CHCHD10 AATF BRCA2 IFI16 IVNS1ABP RTKN2 PML CASP5 ATP2A1 ARMC10 TRAP1 LCK KRT18 MUC1 CLU FGFR3 HGF GFRAL ERO1A PIK3R1 RPS27L JUN FBXW7 IL1B RFFL DDIT4 SNAI1 NGF BDNF TFDP1 TXNDC12 CUL2 HRAS MOAP1 PIAS4 IFI27L1 MAZ FBH1 G0S2 PTH SCG2 CD74 CHAC1 HTRA2 SERINC3 P2RX7 PDCD6 RPL11 UBE2K BMP4 CD38 ING5 NONO YAP1 MKNK2 RPL26 MCL1 GSKIP CD28 DDX5 GNAI2 ITM2C HSPB1 MARCHF7 SLC35F6 NLE1 PTPN2 BID VNN1 UBB EYA2 ATP2A3 DIABLO ERP29 XBP1 RAF1 EPHA2 BCAP31 PPP3R1 PAK5 YWHAQ PTGIS NME5 SIVA1 TRIM39 RRP8 PARP1 PRDX2 BOK DEDD2 CCAR2 BCL2L2 TLR4 IL7 CYP1B1 FGG TMEM109 CTNNA1 MAPK8IP2 PTTG1IP PINK1 SENP1 CD5 TNFAIP3 TLR3 BAG6 IFI6 IFNG IFI27 PERP PCGF2 GPX1 FGFR1 POLB TMBIM1 PLAUR FEM1B IGF1 STK4 TIMP3 CRIP1 BAK1 CYLD BAG5 INS BRCA1 MAPK8 IL12A ERBB3 CCK DCC SOD1 NDUFA13 SRPX NCK2 MELK CIB1 TERT AR USP28 NANOS3 BLOC1S2 ZNF385B PTEN HERPUD1 CASP8 MUL1 COL2A1 SOD2 TCF7L2 SGMS1 PYCARD COA8 IL6R CASP3 TRIM32 SH3RF1 ZNF385A MLH1 CASP12 CD44 PDCD10 CUL3 CRADD TP53 PDK2 DNAJC10 TIMM50 RB1CC1 ITGAV ITPRIP PDX1 DAPK3 RPS3 MSH2 PPP1CA RACK1 GDNF TNFRSF25 SCRT2 PPARD BDKRB2 NOG DAPK2 ACVR1B TYROBP MAP3K5 SFRP2 TRADD NFE2L2 FGA TAF9B PDPK1 AGT MNT DNAJA1 FNIP2 CASP4 FSTL1 BRSK2 SP100 CD27 MIF ITPR1 CTTN PDK1 EP300 DAP3 PLEKHF1 SIRT1 ARHGEF2 S100A9 HSPA1B EIF2AK3 BCL3 ERN1 UACA PAK2 BNIP3L PRKDC PPP1R15A EYA3 FASTK EYA4 RHOT1 CEBPB ATF3 TAF9 BCL2A1 DEDD ZC3HC1 TMEM102 CX3CL1 TGFBR1 EPO MADD TFPT SFRP1 CSNK2A1 BTK FASLG GABARAP PRKN STX4 SGPL1 JMY GGCT CASP10 PPP3CC SIAH2 BAX PTPN1 MAP2K5 BCL2L10 BECN1 ITGA6 PARK7 MAPK8IP1 PELI3 STK3 CTSC PRODH YWHAB FIS1 SMAD3 RELA NOX1 PPIA NACC2 GSK3A PRKCA TP53BP2 PLSCR3 FGF10 EYA1 RTL10 TNFRSF10B URI1 BCL2L1 MAGEA3 RET FXN ZMYND11 PIH1D1 JAK2 SSTR3 WNT4 DAPL1 HINT1 HDAC1 PRKRA CASP2 CAV1 ERCC6 TRIAP1 LY96 TGFB2 CUL4A
Column: 41598_2025_6672_MOESM2_ESM.xlsx-Sheet1-Signature_gene_sets_of_18_cell_death

Genes (51): CHMP6 IRF2 GSDMC CHMP2A TP63 IRF1 BAX PRKACA NOD1 GSDMD GSDMA SCAF11 TNF CHMP2B IL1A CASP1 ELANE IL1B IL18 GSDMB AIM2 NLRC4 HMGB1 NLRP3 NLRP6 CYCS GSDME CASP4 PYCARD CASP8 CASP6 CASP9 GZMB PLCG1 CHMP3 NLRP7 CHMP4A CASP5 TP53 CHMP4C CHMP4B IL6 NOD2 NLRP2 PJVK GPX4 CHMP7 TIRAP NLRP1 BAK1 CASP3
Column: 41598_2025_6672_MOESM2_ESM.xlsx-Sheet1-Unnamed_1

Genes (87): SLC1A5 PTGS2 FTL AKR1C1 ZEB1 G6PD ATP5MC3 ABCC1 HMOX1 PROM2 CD44 ALOX12 CRYAB HMGCR FTMT ACSF2 CYBB NQO1 VDAC2 CS DPP4 PCBP1 ATG5 VDAC3 SQLE PHKG2 AIFM2 BACH1 PCBP2 HSPB1 HSBP1 ACACA ACSL6 MT1G NFE2L2 NOX1 GPX4 AKR1C3 MAP1LC3C IREB2 FDFT1 PEBP1 CARS1 GSS PGD STEAP3 GOT1 CHAC1 OTUB1 ACSL3 FANCD2 SLC3A2 MAP1LC3A MAP1LC3B SAT2 TP53 SLC40A1 ATG7 CISD1 PRNP EMC2 ACSL4 ACSL5 CBS TFRC KEAP1 FTH1 GLS2 NCOA4 ACO1 CP ALOX15 LPCAT3 GCLC NFS1 SLC11A2 ALOX5 AKR1C2 GCLM ACSL1 FADS2 SLC39A14 RPL8 SAT1 TF SLC7A11 SLC39A8
Column: 41598_2025_6672_MOESM2_ESM.xlsx-Sheet1-Unnamed_2

Genes (365): CHMP4B UFC1 SESN1 TAB3 RALB RNF41 PLK3 LZTS1 RMC1 DAPK2 FBXL2 MCL1 HDAC6 GATA4 TEX264 PINK1 RAB3GAP1 MTMR8 ATP6V1B2 FOXK2 LAMP3 SCOC UBQLN1 FEZ2 BCL2L11 VDAC1 TSC2 FOXK1 SCFD1 TREM2 GPR137 WDR81 GOLGA2 SEC22B DCN DEPDC5 TRIM5 MT3 SESN3 LRRK2 RUBCN TFEB UFL1 SYNPO2 HSPB1 PRKAG2 FLCN CASP1 HMOX1 RRAGB DDRGK1 IL4 BCL2 KAT5 LEPR TSC1 GSK3B HGF ATP6V0B CPTP LAMTOR3 ATG101 PIK3CA SMCR8 WASHC1 ACER2 SNX5 GBA1 GNAI3 FZD5 RAB3GAP2 TOMM7 DDIT3 ATP6V1B1 USP36 SIRT2 TICAM1 SUPT5H UBQLN2 AUP1 IL10 DAPK3 PIK3C3 HMGB1 ATM UFM1 MFN2 VPS13D TRIM68 EXOC1 RNF152 DEPP1 SH3GLB1 BAG3 PHF23 PARK7 TRIM65 ERCC4 ATP6V0E2 PRKN MTMR4 WAC MAPK15 MTMR9 STAT3 PIP4K2B HUWE1 TBC1D14 USP30 STING1 DAPK1 PRKAB2 MAPK3 EP300 UBQLN4 GFAP ABL1 VPS26B ATP6V1C2 FOXO1 ATP6V0A2 PRKAG3 ADRA1A MTOR FTL STUB1 WDFY3 MAP1LC3B RAB39B FEZ1 QSOX1 LAMP1 LARP1 SMG1 CDC37 ATG2B IL10RA ATP6V1D CLU MAP1LC3A TSPO FTH1 IRGM MTCL2 HERC1 ZMPSTE24 TRIM22 MLST8 PRKAA2 CDK5 RB1CC1 TRIML2 LAMTOR1 PIK3CB RUFY4 STBD1 MAPT LAMTOR4 SPTLC1 BMF TRIM13 GSK3A PYCARD POLDIP2 TMEM59 MAP1LC3C SREBF1 ATP6V1H ATP6V0D2 TPCN1 TRIM8 NOD2 LAMP2 ATP6V1G2 HTRA2 KDR TRIM14 MEFV WDR24 SH3BP4 SQSTM1 MID2 CTTN TPCN2 TLK2 ATP6V1E2 ATP6V1G1 TRIM34 HSPA8 HAX1 TRIM21 KLHL22 AKT1 GPSM1 ATP6V0C ERN1 EIF2AK4 PIK3R2 CALCOCO2 WIPI2 PRKACA FYCO1 BNIP3 MTDH TMEM39B SVIP PIK3C2A BOK EXOC4 NRBP2 EIF4G1 TP53 LGALS8 HTR2B TMEM39A EEF1A1 ATP6V0D1 RIPK2 TRIM38 HSP90AA1 ATP6V1E1 HIF1A CHMP4A SESN2 BNIP3L TP53INP1 HTT CASP3 RETREG3 KDM4A DRAM1 TRIM27 ATG2A MTMR3 MTM1 TRIB3 LACRT AMBRA1 MFSD8 PHB2 TRIM6 NEDD4 UVRAG IKBKG TAB2 BECN1 ATG7 NPC1 ITPR1 FBXW7 ATP13A2 KAT8 HSPB8 PRKAG1 EIF4G2 MET TMEM150C ELAPOR1 ADRB2 PSAP CDK5R1 CSNK2A2 ROCK1 RNF5 ZKSCAN3 RETREG1 SNRNP70 PLK2 OPTN DNM1L CAMKK2 ORMDL3 DRAM2 ATP6V1A ATG5 GAPDH STK11 PRKAB1 NOD1 MAPK8 WDR41 KIF25 PIP4K2C CISD2 KLHL3 IFNG ABL2 SNCA GPR137B PRKD1 PLEKHF1 RPTOR ATP6V0A1 LAMTOR5 UBA5 CAPN1 OSBPL7 PJVK TIGAR SNX32 TBK1 WDR6 ATG13 ULK1 MTCL1 LAMTOR2 USP13 RRAGC VPS26A USP33 TMEM150A PIM2 CLEC16A SNX6 ATP6V1C1 BAD EXOC7 MTCL3 VPS13C PIP4K2A UCHL1 FBXO7 CAPNS1 USP10 ZC3H12A ATP6V0E1 MAP3K7 VPS35 NLRP6 EEF1A2 PAFAH1B2 SREBF2 NUPR1 ATF6 SIRT1 NCOA4 RAB8A ATG14 FOXO3 PTPN22 TRIML1 EPM2A RRAGD LRSAM1 PRKAA1 CTSA CLN3 RHEB KEAP1 SPTLC2 TMEM150B SLC38A9 DAPL1 LEP TBC1D25 DHRSX RASIP1 C9orf72 IFI16 NPRL2 TP53INP2 DAP RAB7A EXOC8 RRAGA
Column: 41598_2025_6672_MOESM2_ESM.xlsx-Sheet1-Unnamed_3

Genes (94): IFNGR2 IFNB1 CHMP5 MAPK8 RIPK3 TNFRSF1A TLR4 PPID RNF31 BIRC2 CHMP4B CYLD CHMP4A GLUD1 IL33 TNF SMPD1 STAT1 CHMP1A CASP8 IFNAR2 VDAC3 RBCK1 JAK1 TLR3 STAT3 BCL2 IFNGR1 IFNAR1 TYK2 TICAM1 DNM1L ZBP1 PLA2G4A XIAP GLUD2 CAPN2 SPATA2 STAT5A HSP90AA1 RIPK1 TRAF2 PYCARD FAF1 BID CHMP7 PPIA TRADD TRAF5 STAT5B CAMK2B PARP1 SHARPIN CFLAR CHMP2B VPS4A SQSTM1 FTL IL1A IFNG IRF9 STAT6 BIRC3 FADD JAK3 TRPM7 FAS JAK2 CYBB CHMP6 TNFSF10 HMGB1 AIFM1 CAPN1 FTH1 TNFRSF10B STAT2 STAT4 FASLG PGAM5 CHMP4C CHMP2A MLKL VDAC1 BAX NLRP3 TNFAIP3 TNFRSF10A VDAC2 CASP1 ALOX15 USP21 IL1B EIF2AK2
Column: 41598_2025_6672_MOESM2_ESM.xlsx-Sheet1-Unnamed_4

Genes (19): GLS DBT GCSH PDHB LIPT1 LIAS NLRP3 MTF1 FDX1 DLD SLC31A1 DLST PDHA1 NFE2L2 ATP7B DLAT LIPT2 CDKN2A ATP7A
Column: 41598_2025_6672_MOESM2_ESM.xlsx-Sheet1-Unnamed_5

Genes (6): AIFM1 OGG1 HSPA1A MIF RNF146 ADPRS
Column: 41598_2025_6672_MOESM2_ESM.xlsx-Sheet1-Unnamed_6

Genes (12): RHOA RNF146 BECN1 UVRAG MYH14 CTNNA1 CYBB ATG7 CDH1 CDC42 RUBCN ATG5
Column: 41598_2025_6672_MOESM2_ESM.xlsx-Sheet1-Unnamed_7

Genes (7): ELANE PADI4 MIA MPO CAMP SLC8A1 MMP1
Column: 41598_2025_6672_MOESM2_ESM.xlsx-Sheet1-Unnamed_8

Genes (219): FERRY3 LGALS9 AP3B1 PLEKHM1 NPC1 LAT UNC13D PTGDR BLOC1S2 BORCS5 MT3 CTSE CD164 DEF8 HGSNAT CLTB VAMP8 ATP6V0A4 SLC11A1 AP3M2 TMEM106B CTSK ATP6AP1 ATP13A2 SGSH SNAPIN ABCA2 GGA2 GGA3 ARL8B TSLIG3A CBL ATP6V0A1 CTSA AGA FTH1 S100A13 PTGDS VPS4A HSPA8 SLC17A5 VAMP7 GM2A ATP10B GAB2 BTK NR4A3 IL13 LAMP2 GBA1 SPHK2 LGMN GUSB LYN CHGA SORT1 SYTL4 PPT1 VPS33A ENTPD4 ARSA HEXB MFSD8 IGF2R NEDD4 NCOA4 FER ATP6V0C GATA2 CTSW IDS RAB7A SORL1 TCIRG1 LIPA ADGRE2 ASAH1 FUCA1 RUBCNL CLNK ACP5 CD84 FGR AP4E1 AP1S2 LAMTOR1 AP1S3 IL4 TFEB ACP2 CD300A GALNS PIP4P1 SLC11A2 SNAP23 STXBP2 CTSF MAN2B1 PIP4K2B AP1S1 KIF1B GNPTG MAP6 ATP6V0D1 CLN5 GNPTAB M6PR DNASE2 SYK HGS NEU1 CTSC ATP6V0B CTSG SNX16 LAPTM4B FTL CTNS AP4S1 NAGA VPS33B ABCB9 AP4B1 GAA CLTCL1 DNASE2B HDAC6 AP3S1 PLEKHM2 ZFYVE16 PIK3CD FLCN CTSD CTSL FOXF1 CTSB MANBA LAT2 PIK3CG CTSS CLTA NDEL1 AP1B1 SNX4 SMPD1 RAC2 GLA NAPSA GALC CTSV LAPTM4A HPS6 AP1M2 GLB1 AP1M1 MAP1LC3A IL4R PPT2 PSAP RAB34 LRRK2 AP3M1 ATP6V1H RAB3A AP3D1 SUMF1 SQSTM1 STXBP1 BLK SCARB2 PIK3C3 PLA2G3 FES HYAL1 LAPTM5 TPP1 CLTC ATP6V0A2 MCOLN1 CTSH BLOC1S1 CTSO NAGPA PSAPL1 AP3B2 PLA2G15 IDUA LAMP3 BORCS6 SPAG9 CLN3 AP1G1 NAGLU AP3S2 GGA1 MILR1 CD63 LAMP1 CLU ARF1 AP4M1 MYH9 KIT IL13RA2 ARSB GCC2 CPLX2 PDPK1 HMOX1 CTSZ PIP4K2A NPC2 KXD1 ARSG CD68 GNS ATP6V0D2 HEXA MRGPRX2
Column: 41598_2025_6672_MOESM2_ESM.xlsx-Sheet1-Unnamed_9

Genes (6): CHUK NFKB1 CA9 IKBKG RELA IKBKB
Column: 41598_2025_6672_MOESM2_ESM.xlsx-Sheet1-Unnamed_10

Genes (23): MYD88 CTSG AGER NOX4 CDK6 TLR2 CXCL8 CXCL1 MMP9 CSF3 ELANE NOX1 HMGB1 GSDMD TGFB1 NOX3 PADI4 MPO PLA2G7 PRTN3 PRKCZ PRKCB PRKCA
Column: 41598_2025_6672_MOESM2_ESM.xlsx-Sheet1-Unnamed_12

Genes (34): CD4 BAX CASP1 MYD88 HSP90AA1 IFNA1 NLRP3 HMGB1 CD8B IL17A PDIA3 CD8A FOXP3 IL1R1 IL1B TNF PIK3CA IL6 NT5E ENTPD1 IFNG LY96 ATG5 CALR IL10 TLR4 IFNB1 P2RX7 EIF2AK3 IFNGR1 IL17RA CXCR3 PRF1 CASP8
Column: 41598_2025_6672_MOESM2_ESM.xlsx-Sheet1-Unnamed_13

Genes (321): PTK2 LGALS1 PYCARD APOBEC3G TRAF2 TWIST1 PPP1R13B TCF7L2 PAK3 BCL2L15 PRDX4 PTEN TUBB3 MMP13 NTRK1 NOTCH3 PRKCQ HMOX1 RAF1 ANXA5 SHC1 CCDC178 MTDH ANGPTL4 ZNF32 CEACAM3 ITGA2 CDKN2A SESN1 EGF KDM3A MUC1 CDH3 SIRPA ITGA3 CD44 PIN1 CASP3 SRC YAP1 SDCBP SP1 RHOB UBE2C CCN2 SIRT1 PLAT CALR PIK3CB PDCD4 IL1RAP SIRT3 CSNK2A1 ADCY10 CDKN1B HGF HMGA1 ELANE PDGFB SATB1 PHLDA2 CRYAB MET EIF2AK3 BNIP3 TPM1 CEACAM5 RAC1 NTRK2 CDH2 PPP2R2A CTNND1 BID MDM2 MTOR TP53 LTF YWHAZ DAPK2 PIK3R2 ABHD4 SESN2 NOTCH1 CASP6 GDF2 CD36 MAPK11 BAX CDK11A CTNNB1 TLE5 RPS6KB1 TNFRSF12A PTK6 PLAUR RELA NRAS IL6 BIRC5 ATF4 BCAR1 SEMA7A PTRH2 BIRC3 ABL1 PRKACA SNAI2 INHBB CCN6 CEACAM6 PIK3CA CASP10 CDCP1 CEBPB MCL1 LPAR1 TLN1 COL13A1 SFN SOD2 MMP2 STK11 LAMA3 PIK3R1 CASP9 CPEB2 VTN EDIL3 CAV1 RIPK1 SPIB RB1 MSLN TNFSF10 PPARG FADD S100A4 VPS37A BAD SIK2 IQGAP1 AKT3 CD151 BRCA2 TIMP1 NAT1 IGF1 HSP90B1 KRAS MAPK1 FASN PPP2R2D GRHL2 KL SLC2A1 ERBB2 EGFR BRAF CXCL8 MAP2K1 HRC PAK2 MEGF11 ELK1 TRIM31 FASLG ETV4 TNFRSF10B ZEB2 CD24 RHOG TLR3 BMP6 SERPINA1 BAG1 DOCK1 HAVCR2 CLU EPHB6 ZBTB7A IL17A LMO3 MMP9 CCAR2 BSG AKT2 ITGB3 KLF12 BCL2L1 LTB4R2 ITGB1 DAPK1 COL4A2 PPP2R1A CYCS MAPK3 GLI2 PAK4 CASP8 CSPG4 GLUD1 BRMS1 RHOA PAK1 ITGAV ARHGEF7 SKP2 CDKN3 TLE1 THBS1 HIF1A DAP3 MTA1 ILK LRP1 EDA2R PDGFRB HRAS BDNF CEMIP RBL2 BCL2 MYBBP1A LGALS3 TSG101 RANBP9 ITPRIP ITGA4 GLO1 CPT1A CCN1 ZEB1 HK2 MYO5A PTHLH EZH2 PLK1 ITGB4 PDK4 CHEK2 PRP4K PLAU CFLAR PRKCA FN1 BMF CDKN1A PTK2B OLFM3 ROCK1 CDK11B PTPN1 PARP1 PPP2CA ITGA5 MYC PTGS2 ANKRD13C BST2 CDH1 EPHA2 E2F1 PBK MGAT5 SESN3 MNX1 FGF2 MAVS EEF2K CCR7 MMP11 VEGFA CTTN CEACAM1 HMCN1 TNFRSF1A ANGPTL2 HTRA1 LAMB3 BAK1 SMAD4 ITGA6 CBL PIK3CG EEF1A1 SIK1 STAT3 MYH9 XIAP BCL2L11 AR ZNF304 MAPK8 FAS NQO1 IGF1R IFI27 CCND1 LATS1 AKT1 ABHD2 PIK3R3 AFP TGFB1 RAD9A PLG PPP2R5A NTF3 KDR LAMC2 CLDN1 PRKCI PTPN11 BNIP3L CXCL12 NFE2L2 ITGA8 SPINK1 NOX4 CXCR4 CD63
Column: 41598_2025_6672_MOESM2_ESM.xlsx-Sheet1-Unnamed_14

Genes (65): PDCD6IP PPP3CA RYR1 CFD TNK2 CTDSP2 ADGRG1 MAPK8 PRKAG3 SSTR3 CASP7 MKNK2 LCK PHB1 CASP9 RYR2 G6PC2 PEBP1 TNFRSF19 HSPA5 PI4KB MARK4 IGF1R RNF181 HACD2 CAMK2B GPR15 CSF1 HSPB8 UQCRC1 CDK4 CCR4 PLPP2 TP53 XBP1 CDKN3 ERN1 DDIT3 NT5C CASP3 PDCD5 UBE2U RGR ATP23 GPR153 AKT1 MAPK14 MAP2K2 PRKACG INSRR PRAG1 CASP4 EIF2S1 TAAR9 USP10 MAPK1 LPAR1 SSTR5 ATF6 DSTYK MCU ITPR3 NFKB1 MYLK TAAR5
Column: 41598_2025_6672_MOESM2_ESM.xlsx-Sheet1-Unnamed_15

Genes (7): PFKFB3 MET RAC1 CSNK2A1 MTOR ARF6 GIT1
Column: 41598_2025_6672_MOESM2_ESM.xlsx-Sheet1-Unnamed_16

Genes (23): KIF2C MRTFA MTUS2 TP53 GZMB AR LPAR2 PCK2 CXCL8 PTK2 ROCK1 MTOR RHOA MAP1LC3A TNFSF10 DIAPH1 AURKA PIKFYVE EZR CTTN CTNNA1 FOXO1 MCOLN1
Column: 41598_2025_6672_MOESM2_ESM.xlsx-Sheet1-Unnamed_17

Genes (441): TPSAB1 C1S PLD4 CD53 CD74 BTK GBP4 FERMT3 MS4A4A PTPRC DUSP9 GPR171 CD2 LY96 NKG7 BATF2 RNASE2 MMP12 SNX20 CCL19 MRC1 GIMAP7 MPEG1 CD69 CYTH4 EFNA2 CASP1 LAG3 LSP1 CTCFL IL16 CSF2RB LAT2 BATF FGFR3 ARHGAP9 ITGB2 FPR3 RHOH CD27 EPSTI1 ADAMDEC1 ORM1 FGR BTBD17 RXFP1 PLA2G2D KRT36 EPYC PDCL2 HAMP NKX6-1 CD274 CD37 CD38 SLC39A5 ENPP3 HLA-B APOBEC3G FNDC5 PLAAT4 GIMAP6 OSCAR DOK2 CD7 LCP2 AMBP HLA-DRA HAVCR2 OLR1 PRSS56 APBB1IP NKAIN1 UPK1A IGLON5 CRTAC1 IFNG FCGR3B CCR5 DPYD CTSS SCX RNASE6 DLK1 KCNJ4 HLA-F TMEM221 BCL2A1 C7 NELL1 RGS1 AARD LILRB1 AOAH FYB1 TCF15 LY86 TTYH1 CD8B ITGAL XCL2 CHIT1 IDO1 PDCD1 ART5 SIGLEC10 OAS2 TLX1 CARD16 HSD11B1 PGAP4 PI3 LCP1 CIITA MYO1G FBN3 LST1 APOA1 FPR1 HLA-DPA1 SP140 SIRPG AQP9 GIMAP2 EVI2B OR2I1 SOX11 ITGAM HLA-DQA2 CD300LF CTSE VSIG4 CCRL2 IL32 MSR1 AIM2 CD163 HLA-DPB1 IL1B LTF SLAMF8 NXPH4 JCHAIN CALHM6 SLC26A7 LRRC15 TDO2 SRGN TNFSF13B FGL2 C3AR1 MZB1 GZMH NCF1 HCST P2RY13 WAS PLA2G7 CYBB CX3CR1 SLC7A7 PLEK CCL18 GPR84 TAGAP ODAM S100A12 HLA-DQB1 ERAS FDCSP CLEC5A ARHGAP30 DIO2 IGF2BP1 STX11 FOLR2 NCF4 ETV7 IGLL5 GPR34 CXCL10 TIPE2 CD1A GAL CRISP3 IL19 ASPNAT C1QL4 APOL3 GNGT2 FCGR2B SPI1 CD3E GMFG GZMA CRABP1 IL10RA ITGAX MYOC MNDA CEACAM6 LMO1 MMP9 FCER1G TASL IKZF1 UPK2 C1QB IL7R CSF1R PCDHB6 SLCO2B1 SERPIND1 CD300C CD3D WIPF1 SLAMF6 CD3G DMBT1 GBP5 IL18BP GPR65 CXCL8 RAC2 LYZ CCL4L2 APOC1 TYMP TPSB2 MYO1F HLA-DOA ABI3 CD84 CD52 CD96 GIMAP8 CD180 FCMR ICAM1 GPR183 VSNL1 TBX21 RAPSN KCNF1 CLEC4E HCK FOXP3 HLA-DMA HLA-DRB1 CD79A PCK1 P2RY10 HLA-DRB5 TNFAIP6 CCL4 NPL CORO1A CXCR6 PIK3R5 VCAM1 TRPV2 C1orf162 PTPN7 MS4A6A SIGLEC9 PAX2 COXFA4L3 TMEM59L CD14 SELL TYROBP IL2RG SLC46A2 CYTIP TNFSF8 NCKAP1L TNFRSF1B POU2AF1 CD5 CXCL9 SIGLEC1 ARHGDIG CD48 ADORA3 MARCO FCGR2A COL10A1 SAMSN1 CD4 CMKLR1 PROX1 LAPTM5 CCR1 MS4A7 HMGA2 CLEC2B CD300A CCL2 APOD TPSD1 LAIR1 IL12RB1 CCER2 CACNA2D2 ZBP1 CXCL6 FAP AADAC S100A8 TIGIT PRF1 ALOX5AP RASAL3 VSTM2L DOCK2 CD86 NCF2 SLA2 SFRP5 TBX1 CCL11 APOL6 TUBB4A LILRB4 CD177 CLEC7A NPW GZMK CLDN9 LILRA5 GIMAP4 TAP1 SERTM2 PTPN22 IL2RB IL2RA SH2D1A CA6 TREM2 PTGER1 IL15RA TCN1 BIN2 CTSW KLRB1 DOCK10 LTB FGD2 S1PR4 HK3 BIRC3 SLC6A14 CHI3L2 FASLG IL6 SIT1 GIMAP1 B2M CCR2 HLA-DQA1 FCGR3A JAML EBI3 CCL5 HLA-DQB2 PPBP SIGLEC14 APOL1 GZMM CLEC10A ALOX5 ARHGAP15 DERL3 GNLY GBP2 CD6 SERPINA1 CD247 C1QC CXCL5 ACTL8 SLA IL17C SELPLG CCL3 SLC15A3 CYP2W1 TNFRSF17 SAMD9L OSM AIF1 CD70 PSMB9 SDS COL9A3 LBP SASH3 ZAP70 CXCR3 FCGR1A PSTPIP1 TNFRSF9 IRF4 LILRB2 MMP7 SPN EVI2A FOXI1 TMEM121 PDCD1LG2 CTLA4 CST7 C1QA LCK CD1C LILRB3 FAM78A IRF8 INPP5D CD8A IGSF6 UCN3 SLAMF7 CXCL13 NR4A3 CPA3 TMEM150B RCSD1 ZNF683 C16orf54 CXCL11 GZMB LRRC25 DMRT3 HIF3A CCR7 CST2 C20orf204 CCL8 CUX2 GBP1
Column: 41598_2025_6672_MOESM3_ESM.xlsx-DEG_riskDiff-Differentially_Expressed_Genes_DEGs_Identified_in_the_Study

Genes (108): ARSB ST6GALNAC3 CCL13 RDH8 SCML2 HSD3B1 P2RY14 ELANE CDKN2A NDP MAL PHKG2 ESRRB TNFRSF18 OTOG FOXP3 E2F1 RAC3 SLC8A1 DPH6 CBLC HJURP GPX4 LCK PGR B4GALNT3 GALNT14 BCHE CHAC1 LTA HTR3E NR2F1 GFRA4 DLX4 PRNP ANAPC11 KDM1A P2RY2 PSEN1 TTK TRAPPC6A KLRC1 TRPM2 RANBP3L LAMP3 SPEG SCRIB TSC22D3 KDM5B AKR1C3 DDC GABBR1 PTPRT PRKAA2 RAF1 SLC11A2 SH3BP2 TNFSF10 PSMC4 FAM13C KLRB1 CYB561A3 ITPKA ASPM NEDD9 FGF8 STK26 APOBEC3G CREM TIRAP PPP1R16B INPP5K SBDS MFNG CRHR1 MXD1 CACNA2D1 CA3 TSPYL5 P2RX4 MDM2 SLC3A2 TNF MSX1 ALG3 MBOAT2 ESRRA PDGFRA GSDMD AHI1 CUL4B NR3C1 ACO1 MEP1A HMGB3 PLPP2 CCDC180 ROS1 H3C1 NCOA4 PDIA3 PRAC1 ATP5MC3 B4GALT1 ZBTB16 TRPM4 LPAR1 EVL
Column: 41598_2025_6672_MOESM4_ESM.xlsx-22_signatures-Unnamed_3

Paper: PMC12219399
